Paper: PMC11625439
Source: Rummagene, which extracts columns of genes from supplementary tables. Genes are given as human symbols even where the study used another organism, and not in the table's order.

Column: jir-17-10289.nxml-Table_2-Gene
Genes (5): AKT3, ARHGAP10, GAPDH, MAPK8, ZNF304
